Gene lists read by software from the paper's tables and supplementary files (Rummagene). Names were converted to human gene symbols, whatever the organism studied; row order is not kept.

Genes (5): AGAP2, CDK4, CPT1B, SHANK3, TRIB1
Column: v1.xml-Table_I-Gene

Paper: PMC13728488
